Paper: PMC9163145 (part 3 of 3)
Source: Rummagene, which extracts columns of genes from supplementary tables. Genes are given as human symbols even where the study used another organism, and not in the table's order.

Column: mmc8.xlsx-Sheet1-Ensembl_ID; mmc8.xlsx-Sheet1-HGNC_symbol
Caption: See also Figure S4 and **Table S7**  Table S7. Overlapping genes between RefMap macrophage gene set and rare-variant-associated gene set, related to Figure 6
Genes (32): LYN, IQSEC1, IL17RA, HIVEP3, EXT1, CLIC4, TBC1D2B, HDAC4, RBM6, PITPNB, CUX1, ELMO1, MLXIP, SLC25A37, EIF3E, FNDC3B, DYSF, ZNF516, PTBP2, B3GNT5, PLXND1, ACTR3, CMTM7, RTN4, TFDP2, RFX7, SLC20A2, RHOA, ZNF638, MEF2A, STK39, CTIF
